Paper: PMC3622777
Source: Rummagene, which extracts columns of genes from supplementary tables. Genes are given as human symbols even where the study used another organism, and not in the table's order.

Column: v1.xml-Table_1-Gene_symbol
Genes (6): EPHX1, GSTA4, GSTM4, CYP1B1, GSTP1, GSTM3
